Paper: PMC11537906
Gene lists read by software from the paper's tables and supplementary files (Rummagene). Names were converted to human gene symbols, whatever the organism studied; row order is not kept.

Column: fendo-15-1400022.nxml-Table_1-Primer_sequence
Genes (12): A4GALT PDK4 SLC2A1 SLC2A2 MDH2 LDHA HK2 PCK1 H6PD RPLP0 PFKL G6PC1
